Paper: PMC9122712
Source: Rummagene, which extracts columns of genes from supplementary tables. Genes are given as human symbols even where the study used another organism, and not in the table's order.

Column: ACP2022-1732365.nxml--Gene
Caption: of miRNA/mRNA was calculated by a 2−ΔΔCt method. The primer sequence is shown in **Table 1**  Primer sequence detailsRAVER2Reverse primerCDC25BCAPN9SPCS3GPR12HOGA1FSCN1EXTL3GAPDHU6miR-585-3p
Genes (9): CAPN9, CDC25B, EXTL3, FSCN1, GAPDH, GPR12, HOGA1, RAVER2, SPCS3
